Paper: PMC7853479
Source: Rummagene, which extracts columns of genes from supplementary tables. Genes are given as human symbols even where the study used another organism, and not in the table's order.

Column: pone.0246279.s005.xls-proteins-Unnamed_2
Caption: abundance at the different tail types, 804 DEPs were finally identified (Fig 2A and **S1 File**)  All the 804 differentially expressed proteins in tail adipose tissue of all the five breeds.(XLS)  Click here for additional data file
Genes (704): A1BG A2M AACS ABHD11 ABHD5 ACAA1 ACAA2 ACACA ACADS ACADVL ACAT1 ACO1 ACO2 ACOT9 ACSF2 ACSL1 ACSL6 ACSM1 ACSS1 ACSS2 ACTN1 ACTN2 ACTN4 ACTR1A ADA ADH5 ADIPOQ ADIRF ADO AGPAT2 AHNAK AHNAK2 AIFM1 AK2 AK4 AKAP12 AKR1A1 AKR1B1 AKR1B10 ALAD ALB ALDH1A1 ALDH1L1 ALDH1L2 ALDH2 ALDH3A2 ALDH6A1 ALDH7A1 ALDH9A1 ALDOA ALDOC ALG13 ANKFN1 ANPEP ANXA1 ANXA11 ANXA2 ANXA4 ANXA5 ANXA6 AOX1 APMAP APOA1 APOA4 APOC3 APOE APOH ARF4 ARFGEF3 ARHGDIA ARL6IP5 ASGR1 ASPH ASPN ATL3 ATOX1 ATP1A1 ATP5F1A ATP5F1B ATP5F1D ATP5IF1 ATP5ME ATP5MF ATP5MG ATP5PB ATP5PD ATP5PF ATP5PO ATP6V1A B2M BANF1 BCAM BCAP31 BCKDHA BCL2L13 BDH1 BKGD BLVRB BSG C1QBP C2 C9 CALR CALU CAMK2D CAND1 CANX CAP1 CAPN2 CAPZA1 CARHSP1 CAST CAT CAV1 CAV2 CAVIN1 CAVIN2 CAVIN3 CBR3 CCT3 CCT5 CCT6A CCT7 CCT8 CD200 CD59 CD81 CD99 CDC37 CDC42 CDH13 CDKL3 CEP295 CFD CGNL1 CHST6 CISD1 CKAP4 CKB CLDN34 CLEC3B CLIC1 CLIC4 CLPP CLTA CLTB CLTC CMBL CMYA5 CNDP2 CNOT12 COL11A1 COL11A2 COL14A1 COL15A1 COL18A1 COL1A1 COL1A2 COL22A1 COL2A1 COL4A1 COL4A2 COL4A4 COL5A2 COL6A1 COL6A3 COL6A6 COX4I1 COX5A COX5B COX6B1 CP CPT2 CRYAB CRYZ CS CSAD CSRP1 CSTB CTSB CUL5 CYB5A CYB5B CYC1 CYGB CYP2B6 CYP2F1 DARS1 DBI DBNL DBT DCAF5 DCN DCTN1 DCTN2 DDAH2 DDOST DDX31 DECR1 DHRS7 DHX9 DLAT DLD DLST DNAH17 DNMT3B DPT DPYSL3 DYNLL2 DYSF DYTN ECH1 ECHS1 ECI1 ECI2 EEF1B2 EEF1D EEF1G EEF2 EEPD1 EFEMP1 EHD1 EHD2 EHHADH EIF2S2 EIF5A ELOB ELOVL6 EML2 ENO1 ENO3 ENTPD1 EPB41L2 EPHX1 EPHX2 ERLIN2 ERO1A ERP29 ESYT1 ETFDH F13A1 F2 FABP4 FABP5 FAH FASN FBLN1 FBN1 FBN3 FBP1 FERMT2 FETUB FGA FGG FH FHL1 FIS1 FITM2 FKBP10 FKBP2 FKBP3 FKBP8 FLNA FLNB FLNC FMO3 FN1 FSCN1 FUNDC2 G6PD GALK1 GALM GANAB GAPDH GATM GBE1 GC GCAT GCSH GDI1 GDI2 GFPT1 GLIPR2 GLO1 GLOD4 GLUD1 GLUL GNAI1 GNAI2 GNAS GNB1 GNB2 GNB4 GNG2 GOT2 GPAM GPD1 GPI GSTA1 GSTM3 GSTP1 H1-0 H1-10 H2AZ2 HACD2 HACL1 HADH HADHA HADHB HDGF HDLBP HEBP2 HIBADH HINT2 HMGB2 HNRNPA2B1 HNRNPA3 HNRNPD HNRNPL HNRNPU HPX HSD17B10 HSD17B12 HSD17B4 HSDL2 HSP90AB1 HSP90B1 HSPA12A HSPA1A HSPA2 HSPA4 HSPA5 HSPA8 HSPA9 HSPB1 HSPB6 HSPD1 HSPG2 IDH1 IFT54 ILK IMMT ISOC1 ITGB1 IVD KIF18A KIZ KPNB1 LAMA4 LAMB1 LAMB2 LAMC1 LANCL1 LAP3 LDHA LDHAL6B LDHB LDHC LGALS1 LIPE LMAN1 LMCD1 LMNB2 LOX LPL LPP LRP1 LRRC59 LTA4H LUM LYPLA1 MACROH2A1 MAOA MAP1A MAP4 MAPK1 MAPK3 MAT2A MCCC1 MCCC2 MDH1 MDH2 ME1 MFAP4 MFAP5 MGLL MGST1 MGST3 MLEC MNDA MPC2 MPP1 MPST MPZ MT-CO2 MT-CO3 MTERF1 MTHFD1 MTPN MTURN MYDGF MYH1 MYH10 MYH13 MYL12B MYL6 MYO1C NACA NAGA NAP1L1 NAPA NAXE NDRG1 NDRG2 NDUFA8 NDUFA9 NDUFC2 NDUFS1 NDUFS8 NDUFV1 NDUFV3 NEK9 NHSL1 NIBAN1 NID1 NID2 NIPSNAP3A NIT2 NLGN4X NME1-NME2 NONO NPC1 NQO2 NT5C2 NUCLEOLIN NYAP1 OBSCN OGDH OGN OLFML1 ORMDL3 OXCT1 P4HB PA2G4 PARK7 PARVA PCBP1 PCBP3 PCK1 PCK2 PCMT1 PCOLCE PCYOX1 PDCD6IP PDHA1 PDIA6 PDXK PEA15 PEBP1 PEX19 PFKL PFN1 PGAM4 PGD PGK1 PGLS PGM1 PGM3 PGRMC2 PHB1 PHB2 PHYH PHYHD1 PIEZO1 PKHD1 PKM PLCD1 PLEC PLEKHA5 PLG PLIN1 PLIN4 PLOD1 PLS1 PMP2 POGLUT1 PPIA PPIB PPL PPP1R1B PPP1R7 PPP2R1A PRDX1 PRDX2 PRDX3 PRDX4 PRDX5 PRDX6 PRELP PRKACA PRKAR2A PRKAR2B PRKCSH PRXL2A PSAP PSMA1 PSMA2 PSMA6 PSMB1 PSMB2 PSMB3 PSMB4 PSMC2 PSMC3 PSMC4 PSMD1 PSMD9 PSME1 PSPH PTGR2 PURA PXDN PYGL QDPR RAB10 RAB1A RAB1B RAB2A RAB2B RAB5C RAB7A RAC1 RACK1 RAD23B RALA RAN RAP1B RBBP7 RBBP9 RBP4 RCN1 RHEB RHOA RHOJ RIGI RNASE4 RPL10 RPL10A RPL11 RPL12 RPL18 RPL18A RPL19 RPL22 RPL24 RPL28 RPL3 RPL31 RPL32 RPL35 RPL4 RPL7A RPL8 RPLP0 RPLP1 RPLP2 RPN1 RPN2 RPS12 RPS14 RPS15 RPS17 RPS18 RPS2 RPS20 RPS24 RPS27L RPS28 RPS3 RPS5 RPS6 RPS7 RPS9 RRBP1 RSU1 RTN3 RTN4 S100A11 S100A4 S100B SACK1H SCD SCP2 SDE2 SDHA SDHB SEC13 SEC22B SELENBP1 SERBP1 SERPINA1 SERPINB1 SERPINC1 SERPINF1 SERPINF2 SERPING1 SERPINH1 SFPQ SFTPD SH3BGRL SLC16A1 SLC25A1 SLC25A20 SLC25A3 SLC25A4 SND1 SNX3 SOD1 SOD2 SORBS1 SORD SPARC SPR SPTAN1 SPTB SPTBN1 SPTBN4 SQOR SSR4 ST13 STIP1 STMN1 STX12 SUB1 SUCLA2 SUCLG1 SUCLG2 SUMO2 SYNCRIP SYPL1 TAGLN TALDO1 TAX1BP1 TBC1D30 TBCD TCP1 TF TFG TGFBI TGM2 THRSP THY1 TINAGL1 TJP1 TKT TLN2 TMED4 TMED7 TMEM120A TMSB4Y TNRC18 TNS1 TPI1 TPM2 TPP1 TPT1 TRARG1 TRPM1 TST TUBB TUFM TXN TXN2 TXNDC5 UBA1 UBE2L3 UGP2 UQCR10 UQCRC1 UQCRC2 UQCRH USO1 USP5 VAPB VAT1 VCAN VCL VCP VDAC1 VDAC2 VDAC3 VIM VPS26A VPS29 VPS35 VSIG10L WFS1 WT1 WWC1 YWHAB YWHAE YWHAG YWHAZ ZNF512
